Paper: PMC12639353
Gene lists read by software from the paper's tables and supplementary files (Rummagene). Names were converted to human gene symbols, whatever the organism studied; row order is not kept.

Column: DNEU-86-0-s001.pdf-2-Genes
Genes (6): KCNC1, GRIN2D, NFASC, GABRB3, STXBP5, SLC12A9

Column: DNEU-86-0-s001.pdf-11-Genes
Genes (7): GABRB3, SLC12A9, NFASC, KCNC1, CHD5, STXBP5, GRIN2D
